Paper: PMC4246619
Source: Rummagene, which extracts columns of genes from supplementary tables. Genes are given as human symbols even where the study used another organism, and not in the table's order.

Column: ol-09-01-0498.nxml--Target_genes_of_miRNA
Caption: expressed genes, the same method was used to analyze 38 differentially expressed miRNAs. In **Table II**  Partially shows regulatory relations between hsa-miR-143 and genes in three networksGlobal networkAXIN2BCL2BIRC3CCND1CCND3CCNE2CD44CDC25ACDC25CCDK4CDK6CEBP
Genes (8): CEBPA E2F3 MYC NFKB1 NR1H4 SNAI1 TP53 ZEB1

Column: ol-09-01-0498.nxml--Unnamed_5
Genes (7): BCL2 CCND1 E2F1 E2F3 HNF4A MET VEGFA

Column: ol-09-01-0498.nxml--Unnamed_6
Genes (12): AXIN2 BCL2 BIRC3 CCND1 CCND3 CCNE2 CD44 CDC25A CDC25C CDK4 CDK6 CEBPA
